Paper: PMC9241446 (part 38 of 50)
Source: Rummagene, which extracts columns of genes from supplementary tables. Genes are given as human symbols even where the study used another organism, and not in the table's order.

Column: DataSheet_1.xlsx-Supplementary_file_1-Unnamed_193
Caption: R-packages limma (28) and clusterProfiler (29) respectively. The gene set libraries for GSEA ( **Supplementary File 1**)  Gene set library for GSEA  Click here for additional data file
Genes (166): GTF3A, FOXM1, DBF4, GLIS2, SP8, CBR4, MAPK3, MAPK9, PILRB, ITGAL, HSPA8, DHCR24, HDAC6, TBX3, NFKB1, EPHA2, BMP2, THBS4, NOP56, IFT57, MAF, ZNF322, CCL3, RBM4, FGFR4, PTK2B, UQCRFS1, SLC24A3, RAB1A, URB2, LSM7, HDAC3, PPM1B, FGF1, OR2G6, ITGB1, SGCG, RPS3, ITGB4, CUL4A, YY1, CANT1, ZNF418, PCNP, TCIRG1, CD74, RAB30, AXIN1, NTF3, CASP9, PPM1A, DDIT3, CASP4, HAND2, TMEM204, GYG1, GIP, SHC2, P2RX7, HSP90B1, CEP290, MAP2K6, CNOT1, ATP6V1A, TMPRSS11E, IKBKB, KLHL25, SRM, ESR1, PPM1D, FBXW11, CCL7, CSF1, LEO1, FEN1, FGB, DRD1, HNRNPA1, RSL24D1, TRIM32, SKI, ETS1, CDK1, BICD1, ALAS1, UBB, SMPDL3A, NT5M, FBXO32, P2RX6, IRS2, GABRG3, PKD1, TBX2, STK3, CNOT2, MTOR, IL2, BMX, ZNF689, LAMA4, CPNE1, CDK2, IFT52, NKX6-2, CREB1, FCGR1A, DCAF15, CDC42, OR9Q1, TNFRSF8, CNPPD1, NFKBIE, HTR2A, TTK, H2BC11, ACVR1, CLCN3, NPTX1, CHRNB1, KCNIP2, TXNDC5, PTPN20, DHX57, ATP9B, USP25, BECN2, HNRNPA0, PHLDA3, LCT, IL12RB1, DLX4, ARFGEF1, IQCB1, EPHB6, CUL3, FCGR2B, UBA52, WT1, H2BC9, UNC5A, RCL1, KDM3A, SEH1L, VCX3A, TIAM1, NOTCH4, HDAC2, DYNLRB1, YBX2, KMT2B, PIK3CA, LOC102724594, TRIB3, MTCH2, USP12, PTX3, TTC28, ZFP69, TNFRSF1B, FOXN4, HMGB1, ITGB3, ATP2A2, USP16, ATG16L2

Column: DataSheet_1.xlsx-Supplementary_file_1-Unnamed_194
Caption: R-packages limma (28) and clusterProfiler (29) respectively. The gene set libraries for GSEA ( **Supplementary File 1**)  Gene set library for GSEA  Click here for additional data file
Genes (160): FANCB, LZTS1, RPS6KA1, CNOT2, ATP9A, CUL3, FAM161A, KHDRBS1, NCBP1, RPS4X, SLC17A9, BEST2, TMEM129, RAB2A, ZNF568, BCL2L11, VPS4A, FGF2, ARK2C, PSPC1, RAD52, PSMD11, PHETA1, FGG, WIPF1, NEK1, CCL2, LRP1B, SEMA3B, MET, FOXQ1, TTK, MERTK, MAPK9, PKD2, SLC4A4, COX4I1, CNTN5, NXT1, TGFBR1, S100B, NFKBIA, FBXW12, DDX27, SNRNP35, GAPDH, IGF1R, C1R, OR5M8, CEP135, CCL5, ZNF417, TCHH, FBXO30, IL1RAP, SOD1, AIM2, ZNF292, ASXL1, IL6, REG1B, SALL1, SLC15A4, MED24, BRK1, USP10, GABRG2, RFFL, ARHGDIG, IFNE, CDK1, CCL4, TOM1, HTR2B, GRK5, RASA2, TSPOAP1, BCL2, MT3, HAX1, FGFR3, GALM, ATP2A2, USP51, ZBTB38, HUWE1, SMARCAD1, PTH, SGCD, PTAR1, FLT4, WT1, FLT1, ZNF423, PIAS1, KMT2A, CYCS, NOTCH1, FBXO2, ATP6V1D, SENP3, EPHB6, ADD2, BLZF1, CDC42, FOXJ1, DNAJA2, VAPA, CHRM3, SRC, LTK, DRD2, NOP56, B4GALT5, SNU13, IGFBP2, DDX41, CCN4, TRIM38, DYNLRB2, NFKB1, CDK9, USP26, LAMA3, YEATS2, STK4, CCL3, CCL7, ETFB, PPM1G, EPHA6, GUF1, CNOT7, ETFA, TIAM1, PFN2, POC1B, POLR2L, H2BC14, MAP2K2, NFKB2, STK3, HEMK2, ZNF200, MAP3K5, TMEM108, PTBP1, PROC, CD99, CASP3, THBS1, RPP30, HTR1D, RAB1B, PFKP, HAS2, ACTG2, HNRNPA1, SMARCA1, ERBB3

Column: DataSheet_1.xlsx-Supplementary_file_1-Unnamed_195
Caption: R-packages limma (28) and clusterProfiler (29) respectively. The gene set libraries for GSEA ( **Supplementary File 1**)  Gene set library for GSEA  Click here for additional data file
Genes (161): ITGB2, ZNF613, ERBB2, MGRN1, MAP3K9, BRD8, UBA3, INSM1, NUP107, TRIB1, ACTC1, DLX4, TNF, RNF168, PFKL, PRPF4, AGER, RPS6KA3, PTK2B, ZNF675, TMIGD3, TXNIP, CEP131, ARHGEF12, ITGB1, CHUK, ZNF416, SSH1, LTBR, PRPS1, SLC26A3, GTF3C1, NIPBL, SLC22A31, PPP5C, LAMA1, STK4, HTR1E, ATG16L1, ISG20L2, CXCL13, LTK, PLEK, NOTCH2, PLD1, PTTG1, OR2S2, PROP1, IL5RA, FTCD, IL6, CCL2, ARHGDIA, RBM6, ACVR1B, EPHA5, ASMT, APOC2, TNFRSF9, TSHR, RAB35, VWF, ACTR2, PIAS4, RIMS2, TGFBR2, CCN5, TNFRSF1B, MTRF1, SLX4, VPS4B, CCL5, PHB1, APIP, CNBP, SPOPL, CNOT7, FBXW8, NPTX2, SHOX, PEX10, USP25, GNL3L, H2BC3, RPLP0, SOD2, NR3C1, SPHKAP, RAB34, USP28, PLG, WDR3, CALM2, CAV3, GPHN, IFT57, CRK, RPS3, METTL14, ITGB5, PSMD13, MMP9, UBE2B, AAK1, FOXN3, KMT2D, TOM1, S100B, CD247, SGCA, FGF16, PIK3CB, FHL2, PRKG2, TRIM32, CDC45, MTM1, FURIN, ATP6V0C, MAPK3, CASP5, SLIT2, USP6, P2RX7, MAPK8, BIRC2, CAMK2D, XCL2, CDK8, H2BC13, UBC, WNT11, TRAPPC3, ZNF320, ITGB4, RPS6KA5, USP13, OR2G3, CNOT3, ETFB, HDAC9, HTR2B, ZBTB33, CBY2, CDC5L, FLT3, TMEM179B, FANCA, IGFBP1, RASA3, NKRF, SEMA3B, MAFF, CCL1, MYO1C, JMY, PGF, DHX58, MAP3K12, MAK16, NELL2

Column: DataSheet_1.xlsx-Supplementary_file_1-Unnamed_196
Caption: R-packages limma (28) and clusterProfiler (29) respectively. The gene set libraries for GSEA ( **Supplementary File 1**)  Gene set library for GSEA  Click here for additional data file
Genes (153): RPE, HSP90AA1, RORB, HEY2, TREM2, DVL1, ADD1, KGD4, FLT4, FOXO3, RNF167, NOA1, PLRG1, ITGA4, NPHS1, PRPF3, ZNF540, RB1CC1, FGR, PSMD12, MKRN1, TBX21, FGFR2, TPM1, OR1Q1, SHC1, TNNI2, CCL3, PMAIP1, HDAC9, LTC4S, HNRNPA0, CAT, ZNF415, ADCYAP1, HAUS5, RERG, MALT1, C1S, NOB1, SPACA3, IGF1R, ZBTB32, IFT27, CCL4, AKAP8L, FXN, COCH, NF1, CAMK2A, EIF2B2, HAX1, WRNIP1, CABLES1, SUGT1, TSPAN13, TRAPPC4, FOXH1, NFE2L2, MED23, PIK3CB, RAB31, PRPS1, NR4A3, DDX27, DUSP11, CYP26C1, SRC, BPHL, GRM5, IRS1, BMP7, CUL1, GYG1, SPP1, ARHGEF11, HAND2, WIPF2, GM2A, IL9, PEX12, PTEN, WFS1, CCL5, RBBP5, SEC11A, CALCR, AP5M1, FLT3, FBXO5, GABRE, FOXN2, TRAF5, TBC1D2B, BMP4, SCMH1, RHOT1, FGF1, KAT6B, UTP20, IRF5, USP21, GDF1, SRSF10, CEBPB, FBXO17, POLE, TNNI3, THBS2, UBA52, TSPAN14, USP26, PIK3CA, P2RX6, MAPK3, RGS2, VHL, OR1E1, SYT5, POLD2, FBXO11, CCN6, UBXN10, SMURF2, HSD17B10, CNOT8, EPHA1, KRAS, EPHA8, PHKG1, EEF1B2, CTRB2, ATOH1, CCL1, PARVB, SLC26A2, COA7, PIK3C3, MTOR, ATP6V0B, RBBP8, CDK7, ETFB, CASP2, TRIM38, ZNF561, PEF1, GRK5, MAD2L2, BICD1, AGPAT1, IRAK1, HTR1B

Column: DataSheet_1.xlsx-Supplementary_file_1-Unnamed_197
Caption: R-packages limma (28) and clusterProfiler (29) respectively. The gene set libraries for GSEA ( **Supplementary File 1**)  Gene set library for GSEA  Click here for additional data file
Genes (156): EIF2B1, SYMPK, TRA2B, CDC45, FRK, DDIT4, RAB35, ZNF324, RPL36A, KCND2, BIRC3, APAF1, ATP8A1, DDT, LTF, PSMD14, EEF2K, MTRF1, FGF2, CHRM4, VPS50, DVL2, CDK6, POMC, SLC17A3, TRIM39, ABI1, SP140L, GEMIN5, SPEG, SOS2, NSF, PIK3CA, SGCG, P2RX5, EPHA7, NOS1, UHRF1, TOP3A, TSPAN13, SEC61A1, ARHGEF16, BRAT1, TLK1, RBM3, PTK2B, ATP2A2, OPRM1, VAC14, TRIM25, NFKB1, SON, SMO, FLT1, TRADD, BCL6, RNF40, RHOT2, PSMD11, RPLP2, KRAS, FLT3LG, NRG4, IL33R, COL19A1, PDCD6, FOLR2, SPACA4, SSX7, BMP2, FLT4, SFPQ, PHACTR4, FOXJ1, VHL, RAB10, OR2AK2, ABL1, PTBP1, CASP3, VDAC3, COPS2, RORC, TOP1, FGF1, ACTC1, IRS2, MYO1C, OR2G2, HAUS4, DAPL1, RPP38, CAMK2B, IGFBP6, STK11, RBM5, FBXW10, ADAMTS7, HEY1, ITGB2, NOTCH1, IGFBP5, FANCC, DCN, ZNF681, THSD4, ZNF292, TRIM32, ERBB3, RRAGA, FGF8, MED26, AGPAT2, ACTR8, WDR90, SLC26A6, WIPF3, STX8, RBBP6, MAP3K8, CALM3, FUZ, TANK, CRH, CCL2, CACNB1, ITGB8, TNFRSF1A, USP28, RAB32, AMBP, SMARCA2, FGF4, RPL10A, RPL37A, ACVR2A, SLC15A4, THOP1, WDR3, DLX5, GNB1, CBL, P2RX2, BNIP2, MIEN1, TRAF6, UBB, BPTF, ADRA1A, PLG, PIK3CB, SPOP, NGF, PRKG1, CCL7, CEBPD

Column: DataSheet_1.xlsx-Supplementary_file_1-Unnamed_198
Caption: R-packages limma (28) and clusterProfiler (29) respectively. The gene set libraries for GSEA ( **Supplementary File 1**)  Gene set library for GSEA  Click here for additional data file
Genes (148): RNF166, E4F1, ESPL1, TBC1D21, SLC25A5, BMP10, WFS1, SPACA5, GNB1, ITGB3, FANCL, PLEK, TRAPPC1, EIF4E, USP21, ITGAM, BTBD9, IL36RN, USP27X, PIAS2, ZNF431, TRIM71, MAPK1, PA2G4, SMURF1, GAP43, INHBA, RIMS1, SYT1, VPS52, GDF3, PLAGL1, CCL5, SGCD, TMEM132A, IFT70A, ZIK1, NOB1, UBE2F, PIK3CB, CCND1, MED25, PANO1, LAT, TRIM26, AMTN, FHL1, ITPR2, PDE10A, COA6, GREM1, CCN1, POLE, LCN1, ADORA3, SESN2, DACT3, MYLK2, SPRY2, INS, MAP3K5, PSMD10, TRAF4, EPS8L2, POLR2A, TSC2, GEMIN6, MAP3K13, CACNG1, PRRX2, MYDGF, P2RX4, CTNNBL1, HTR1A, SOS1, DVL3, SMURF2, THBS3, ATP8B1, COLGALT2, CLOCK, ZNF655, GCNT1, FOXM1, PGLS, ATP12A, NOS1, ACTR2, FLCN, ATP6V1E1, UBE2R2, CCL3, BMP6, SNRPB2, SMARCA4, PIK3CA, F2R, OTULIN, OPA1, NELL1, GRK2, TAPBP, PILRA, GABRD, ITGB1, FANCF, PHACTR4, CD226, NFXL1, WNT3A, ATP6V1H, ATP6V1D, ATP7A, DCX, ALK, MLXIPL, VDAC2, OR5M3, ALDH2, TBX6, TRADD, HMGCR, GLIS1, HAUS7, TRAT1, ADD3, UBA52, OR4A47, SPRED2, DIS3, HSP90B1, PDCD5, YEATS2, SYF2, USH1C, MAEL, HDAC5, FGF2, RPS4X, ZBTB49, EXO1, CLN6, BCL2, HDAC7, EPHA4, BUB1, NEK4, DDIT3

Column: DataSheet_1.xlsx-Supplementary_file_1-Unnamed_199
Caption: R-packages limma (28) and clusterProfiler (29) respectively. The gene set libraries for GSEA ( **Supplementary File 1**)  Gene set library for GSEA  Click here for additional data file
Genes (156): SLC25A33, PIK3CG, MED20, NFKBIA, NF1, FOXM1, RASGRP1, ZKSCAN3, AKR1B1, EPHB1, CDK11B, MAPK8, ROS1, RPL10A, DCAF10, PSMD13, OR51B6, RAB37, NCBP1, TRIM28, SRC, PPP1R13B, INHBC, POLD1, ELOA2, TRIM34, BCAS2, NDUFC2, BMP5, ACTR8, DAB2, RASGRP3, IGFBP4, ZNF205, CHRNB3, ZNF565, RB1CC1, P2RX3, CSF1R, ONECUT1, CAV2, BCL2, FANCE, EIF4EBP2, BCL2L10, HDAC6, MAP2K1, SPACA7, DUSP10, HSP90AA1, TNFRSF4, TNFAIP3, HCN2, CACNG1, FOXO1, SSTR3, ZBTB16, SHC1, ADORA2B, CYTH2, PIK3CA, ERC1, UBR3, DENND3, EGFR, PGLS, STX4, CDCA7L, COMMD2, NVL, USP44, TPP2, ITGAV, SLC25A20, HACD4, LTF, CASP1, HAUS6, PCDH7, TRAF6, KANK2, TICAM2, ITPR3, PARVA, PILRB, GRM4, MDM2, CCL1, UBQLN1, LRRK2, GEMIN7, KAT6A, BMS1, NDUFA9, WNT2, SMARCA5, TRIM29, PGM2, KYNU, CCL2, NFASC, OTX2, C1QTNF1, USP3, MINK1, CALHM1, TRA2B, RPS6KA2, INS, MED24, PDE6B, CSK, SOS1, GFOD2, RBMX, ITGB2, UTP11, IGFBP5, THBS1, POMK, TPP1, TBX3, KRAS, TRAPPC2, RHEB, ADAMTS5, CDK4, TRIM32, PLA2G10, TP53, ROR2, HDAC8, TNFRSF8, SGCB, VDAC1, GOLGA8J, SRF, HSPD1, RPS6KA1, ARL6, RREB1, PDE10A, GDF2, IRAG2, IRAK1, RBM4, ADORA2A, KLHL20, MAP3K6, USP22, FGF3, CHRM1, MAPK13, BAK1, LRIG1, NUP43

Column: DataSheet_1.xlsx-Supplementary_file_1-Unnamed_200
Caption: R-packages limma (28) and clusterProfiler (29) respectively. The gene set libraries for GSEA ( **Supplementary File 1**)  Gene set library for GSEA  Click here for additional data file
Genes (152): GTF3A, PPM1A, MAPK14, CUL9, PTPN23, WASF1, RAB30, TRPC4AP, NCK1, DDX49, PYCARD, APELA, OR5M1, EPO, SLC25A23, LRIG1, FOXI1, CAMK2D, FBXO5, CDK5, MYLK3, CALM1, SP1, GDF5, RPL36A, SART1, ACTR5, IL36R, ITGB7, RPLP1, USP45, CALHM2, MACROD2, HAUS1, TRIM34, MITF, KYNU, EPAS1, ADGRB1, PTPN18, HSP90AB1, MAX, UPP1, NOS2, APAF1, ARL3, PIK3C2A, CHRM2, SRC, LBP, IL4, BMP4, SMARCC1, EPHB3, PLXNB1, FYN, CCL5, RAB38, ITGAV, CCL2, BUD13, HAMP, IL4R, PLAU, RNGTT, ZNF304, CDK2, CANT1, ALG1L2, SMURF2, COMMD9, CARD16, ZNF318, COL8A1, SNRNP200, PRNP, COL6A1, BECN1, APLP2, PIM2, IGFBP4, STAMBP, RAB18, THOP1, SGCE, ADD3, SPRED1, TNFRSF1B, ABCG8, XCL2, SMCR8, NIFK, FADS1, FOXN3, POLD2, POLR2F, RPS6KA2, JUP, HSPA8, RORA, KIF22, WNT4, SSTR4, ITGA6, FLT3, CSF2RA, TRAF3, FBXO39, PRTN3, MARK4, FLT1, GLIPR2, ZP3, OR51B5, CDK11A, LHX3, FGF4, EPHB1, ZC3H15, POLR2B, GLRB, GSK3B, LHX1, TNFRSF10B, ACVR1B, TSSK1B, PIK3CD, TMBIM4, SPEN, NSG1, BPNT1, MLLT3, P2RX5, FANCG, ITGB1BP1, IKBKG, VPS51, PLEKHM1, THBS1, MAPK3, HDAC5, FBXO7, SHC3, PIK3R3, BOK, H2BC15, WDR6, BUB3, SCARB1, RPL13A, CTCFL, DEFB4A

Column: DataSheet_1.xlsx-Supplementary_file_1-Unnamed_201
Caption: R-packages limma (28) and clusterProfiler (29) respectively. The gene set libraries for GSEA ( **Supplementary File 1**)  Gene set library for GSEA  Click here for additional data file
Genes (145): EIF3A, IGFBP3, CTRB1, LHX2, BTBD6, HAND1, DCAF11, FBXO4, VPS54, SOS2, CUL7, MAPK3, ARK2C, ZPR1, ATXN10, KEAP1, PIK3CA, UBQLN2, CGAS, ZNF322, GDF7, FGF5, CECR2, FLCN, PIK3R2, NCK2, ITGB7, CDC14A, TBCCD1, COPB2, FLT4, RBM22, ARHGEF18, CAMK2D, HMGN1, NCK1, CSF2RB, CHRNB2, IL6, HDAC4, CFL1, USP22, PGPEP1L, TRAPPC8, CCL1, PGR, NEK6, TFDP2, DLX4, TNNI1, SCARB1, MACROD1, ITGB1, GUSB, GLIS2, CHMP4C, ARNT, MYO3A, MLLT6, FBXL15, BCL2L1, CCL5, ERBB4, MAPK1, HNRNPA3, OR10AG1, DCAF13, LRRC8C, SHC4, COLGALT1, RALGDS, PDCD4, TSHB, RBX1, BMX, RPS4X, BUB3, IDH3A, PDE4B, NDUFA8, RAB35, GNB3, ITGB8, PA2G4, CAMK2A, MYT1, MAPK11, ISG15, SDCBP, ACVR1B, EPHB3, PGM1, DACT1, DDX47, DARS1, CBLL1, TRIM21, TNFRSF25, EPHA3, IMPACT, AMOT, KMT2D, TBX1, KRAS, SSX5, CBL, VDR, RPS3A, CDC40, SSTR5, INHBB, VEZF1, NUPR2, BUB1, FBXO31, IRF1, TMBIM1, ROR2, MRPS33, NFIX, RNF168, USP24, POLD3, INS, CDK1, SPEG, BARX2, MAP2K6, CBLN1, NHERF4, GPHRA, CAV1, DYNLT3, CALCR, HTR2B, ZNF202, ADAMTS12, RAB34, CAV3, ITGB3, GSK3A, P2RX2, OR51B4, ABCD2, CCL4

Column: DataSheet_1.xlsx-Supplementary_file_1-Unnamed_202
Caption: R-packages limma (28) and clusterProfiler (29) respectively. The gene set libraries for GSEA ( **Supplementary File 1**)  Gene set library for GSEA  Click here for additional data file
Genes (141): OR10P1, PHIP, MAPK12, FYN, SHC1, FLCN, CDK5, HDAC1, RPL35A, MAPK3, SMARCC2, STX4, SFRP4, IDH3B, FCGR2B, CISH, CERS1, DACT2, INHBE, NDUFC2, FBXO9, TRAPPC5, KCNJ2, PPM1F, DNM3, CCNF, ERP29, THPO, NFE2L1, ZBTB18, AXIN2, CAMK2B, EPHB1, COLEC12, CCBE1, HHEX, ZNF200, GLRB, USP39, GABRQ, FBXO10, EPHB2, SNU13, TCAF2, FGF6, RAB31, CDK4, ITGB3, COL6A3, PTEN, LBP, BNIP3, MSMB, BIRC2, MDGA1, P2RX1, TRIM71, UBE2D3, HMGN2, BMS1, TRA2B, TRIM31, EPHB3, TNFRSF4, GLIS3, PIK3R2, SOS1, TCF7L2, VPS53, OR14C36, GDF6, AP1G2, CACNB2, DAPK3, ATP5F1D, PTMS, PGM1, TIAM1, CALHM3, COPS8, EGFL7, POLR2C, INSL5, GGA1, APP, SEMA3A, HNRNPA1, VSTM2L, U2SURP, PSMD12, CDK11B, SRC, ALK, CTHRC1, FHL2, UPP1, COL8A2, CDK6, NFKBIA, CHI3L1, RPS3, RIOX2, MDM2, HSPA2, BIRC5, FGF3, SLC25A4, NFKB1, RAB36, MOAP1, HAUS3, PCDH1, CHMP4B, CBFB, CDC14B, PGM2, GGCX, BNIP3L, TCERG1L, SENP3, TSFM, MBL2, COPRS, LARGE1, POLH, FANCA, AMBP, BMP3, MAPK9, KLHL22, BUB1, DDX5, EVL, TCHP, DIS3L2, SAP30, ACTR5, CCL2, CCDC85B, USP10, MLXIPL

Column: DataSheet_1.xlsx-Supplementary_file_1-Unnamed_203
Caption: R-packages limma (28) and clusterProfiler (29) respectively. The gene set libraries for GSEA ( **Supplementary File 1**)  Gene set library for GSEA  Click here for additional data file
Genes (128): CPT1B, CDK3, CACNB3, RPS6KA3, PIK3CD, OR2B6, HDAC6, PIK3CB, CHRFAM7A, EVI5, RAMP3, IRF4, DCAF13, DDX3X, RAB32, DAPK3, CHI3L1, FBXO15, ROS1, HINFP, BIRC7, TLK2, PDE4D, RPL23A, CASP8, ITPR1, NUAK1, NRG1, EIF4G1, BET1L, UBE2W, B9D2, NTRK2, TLL2, OR2T35, HMGCR, ALK, MAP3K7, FGGY, INS, CUL5, RNF167, TFF2, CPB2, MED30, AXIN1, MRPL55, ARRB1, FLT3, IL4R, MCL1, ZBTB17, ZNF320, MALT1, USP24, FGF4, POLRMT, TRIM37, FGF7, TNFRSF1B, UBE2R2, CNOT9, NOTCH3, ZNF609, KCNE1, HMGN3, EPHB2, ASPH, COPS7B, RPF1, SEH1L, ARHGEF17, RASGRF1, DDX46, TADA3, MAP2K7, FCGR2A, HAUS2, CAV1, ERBB2, NEK7, RIOX1, TNFRSF4, CEP290, MAB21L2, RPL37A, CDC42, EPHB4, CBLC, ARAP3, MAPK8, POLG2, RBBP8, PIK3R3, SEMA3A, SPDYE2B, TCAF1, GPS2, CXXC5, ZMAT2, UBC, MAPK1, ALB, SNRNP40, ANGPT1, ERC1, TNFRSF21, OXSR1, CREM, CDC14C, THBS1, APC, RALBP1, ITGB6, SRC, COA1, PTPN6, RPL7A, FBLN5, PSMD14, TRIM16, NHERF1, DCC, LURAP1, TBC1D25, PLA2G1B, IL6ST, RPS6KA1

Column: DataSheet_1.xlsx-Supplementary_file_1-Unnamed_204
Caption: R-packages limma (28) and clusterProfiler (29) respectively. The gene set libraries for GSEA ( **Supplementary File 1**)  Gene set library for GSEA  Click here for additional data file
Genes (127): EPHB3, DTX3L, ITGB5, DDX49, ITGAV, PF4, SHC2, RBMX2, VPS35, BIRC2, TRIM44, PIK3CA, CORO6, CHUK, TPD52L1, GREM1, MERTK, CEBPG, MLXIPL, ZNF711, CCNK, SEMA7A, NOTCH4, UBB, KPNB1, GDF9, EPHB4, CELF4, MALT1, TLL1, RPS6KA3, SORL1, CHRM5, AGAP3, DIABLO, ARRB1, TARDBP, KCNK3, SNRPA1, AXIN1, SPAG9, RSL24D1, PIK3R2, PIK3CB, GGA3, ERBB3, BMP2, BCL6, AHI1, TKFC, RPF2, RWDD3, FANCC, LCK, RNF181, ARAP1, SHC1, LHX1, CREB3, RORB, NPC2, MIEN1, POLR2D, NSFL1C, TBC1D21, RAF1, ZACN, IGFBP3, ZNF561, ESR1, RIGI, SLC26A3, ZNF613, KIF23, ZBTB16, BCL3, PIM1, DHPS, ZNF649, TCEAL1, AXIN2, SRC, CASP9, DLG1, EVL, ARNT, OR2T33, DIS3L2, FGF5, EPHA6, RNF166, HDAC2, INSL3, PKD1, SSX3, CDK2, MICA, IL12RB2, IGFBP7, FGF8, GNB2, HDAC3, MFF, UBE2L3, THAP1, B3GALT5, CUL7, TMBIM1, STT3B, CPT1A, NCF1, GABRP, SHISA5, HNRNPH3, ATP2A2, ING5, PIK3CD, FOXP3, KIF3C, CDK11A, ADAMTS3, TRIM27, CCL5, LAT, EPHA2, ABCG1, RAD23B

Column: DataSheet_1.xlsx-Supplementary_file_1-Unnamed_205
Caption: R-packages limma (28) and clusterProfiler (29) respectively. The gene set libraries for GSEA ( **Supplementary File 1**)  Gene set library for GSEA  Click here for additional data file
Genes (120): CPB1, CLCA2, PELP1, CCNH, VPS26C, DRAXIN, PLN, ITGAM, ARK2C, USP47, GPER1, ABL1, NDUFA7, CXCL8, CAMK2A, DDX47, VPS35, NCKAP1, EPHA1, MEN1, PTPN12, KIF3B, ZMAT5, CBFB, MALT1, FLT4, SOD1, RNF187, WEE1, TRIM25, DAB2, IFT43, MAPKAP1, AVPR2, FLT1, IRAK1, KCTD20, TBC1D26, CIITA, APAF1, COTL1, PGK2, SSX4, LRRC41, UBE2D1, UBA52, CDK4, OR2T34, ZNF674, DDX41, EPHB2, CASP8, SRC, CDK1, TRIM21, INSL6, RPL13A, DNM1, VPS33A, TBL1XR1, CD274, RORA, GOLM1, IRF7, HERC6, RECQL5, TBX3, RASGRF2, F2R, STX3, NUCLEOLIN, NOTCH1, TNFAIP8, HHEX, DAAM2, BCL2, NOTCH4, RECK, NOP53, KSR2, RAB37, CUL3, ASPN, POLR2E, NTRK3, FRK, RBM41, NLGN1, CAMK2G, DAPK2, ERC1, ARAP2, EPHA5, FGF9, VAPB, CDC40, IL4R, THRA, TNIP1, OR4F6, NFKB1, TNFAIP1, PIK3CA, NCK1, HPCA, RAB12, ZNF681, PROC, ARHGEF19, RASGRP4, CACNB4, HIC1, CHRNB4, PIM2, RPL7A, TP73, CHMP4A, MAPK3, TP53, AXIN1

Column: DataSheet_1.xlsx-Supplementary_file_1-Unnamed_206
Caption: R-packages limma (28) and clusterProfiler (29) respectively. The gene set libraries for GSEA ( **Supplementary File 1**)  Gene set library for GSEA  Click here for additional data file
Genes (123): HDAC4, PIK3R3, TRADD, CCL2, DNM2, DLG1, FCGR2A, GGA2, NCK2, NPY4R, EPHA8, PTK2B, MSN, KLHL25, SEMA3D, ITGB2, TBX2, SEMA3B, IGFBP5, ADAR, SLC24A2, COPS9, NCKAP1, LRRK2, TFAP2A, SBK2, KMT2E, SUPT5H, THAP5, HERC5, ASMT, DDIT3, TNF, PAPOLA, DLG2, FGF1, EIF5A, NDUFA6, TSPAN15, STAM2, RAB38, B3GALT4, RECQL4, ZNF552, EPHB4, FGR, IRF3, ATP11C, FEM1B, TCIRG1, DSG1, VPS39, BIRC2, POU2AF1, RAD9A, WT1, TRIM33, COL6A2, KSR1, EMG1, FBXO44, PXN, CFLAR, EFEMP1, BIRC3, AKAP9, MAPK3, ZKSCAN3, FANCG, POLR2F, MAX, LURAP1, TNIP1, LTB4R, HLA-DRA, CASP3, ITGB4, PRRX2, PGK1, RAD23B, AAK1, EIF3L, TPX2, CASP9, EPHA4, KIF18A, SRF, RNF181, IL12RB1, NRG2, TRIM71, TRAF6, OR2B3, TRAF7, MEN1, DNM1, COX10, BMF, RNPC3, TRIM22, ITGAL, CFAP221, BCL2A1, CD247, EPHB1, NTRK1, KIF3A, SCG5, CLCA1, P2RY1, EDNRA, FGF6, FER, HPCAL1, FANCL, HTRA4, SNRNP48, RAD23A, RAMP3, CDC34, LMTK2, CDK1, PINK1

Column: DataSheet_1.xlsx-Supplementary_file_1-Unnamed_207
Caption: R-packages limma (28) and clusterProfiler (29) respectively. The gene set libraries for GSEA ( **Supplementary File 1**)  Gene set library for GSEA  Click here for additional data file
Genes (120): DNM3, ITGA1, RAB10, BCL2, OR2W3, USP3, TMEM115, NRXN2, SNRNP40, TRAF6, PIK3C3, RAD9B, HGF, RBMX, TMEM107, ITGB3, NOTCH2, LHX1, SHC1, FYB1, RAB35, DBF4, CUL3, BLNK, TMBIM6, RPS3A, EPHA7, CYSLTR2, IRAK1, PECAM1, SEMA3E, PIK3R2, RAB12, COX11, ING4, FGF7, ANGPT1, ITGB1, RBM17, NPC2, HS6ST3, B3GALT6, UBE2S, DAPK1, NDUFA5, IL7R, CXCL9, PTEN, POLR1C, WEE1, IGF2BP2, SLC15A4, FNIP2, STK3, DNMT3B, CSNK2B, TRADD, COPS8, OR4F5, SSX2, NUP35, MST1R, FBXO22, TMEM216, RNF180, FYN, RAB23, RABGGTB, EPHA3, ERP29, BCL2L1, MAPK1, EPHB1, IL2RA, SNU13, SACK1D, ACVR1, CNOT8, INSIG1, MAPK9, MDM2, NEK4, NCKAP1, DDX42, HTR2B, SLC24A5, TNIP1, MERTK, SEMA3C, CREB1, FOXN1, CSF2, TAP1, CCDC13, HERC4, TGFBR1, LMO7, UBA52, HMGCL, FOXP4, SPPL2C, MAPK8IP3, IFNG, B9D1, TCF7L1, UHRF1, ATN1, DLG3, DHPS, TRIM22, MAP3K8, BAK1, LRP6, ZNF860, KANK2, RRP7A, FBXO45, NOTCH1, ZKSCAN7, FGF2

Column: DataSheet_1.xlsx-Supplementary_file_1-Unnamed_208
Caption: R-packages limma (28) and clusterProfiler (29) respectively. The gene set libraries for GSEA ( **Supplementary File 1**)  Gene set library for GSEA  Click here for additional data file
Genes (116): RNF180, NDRG4, NIBAN2, RAB36, EIF3F, CIBAR1, ELAVL1, MINK1, MAF, NDUFS4, OR5H6, FTO, RBM15, ABL2, CEP162, PPP2R2D, NEK1, TBX1, CTCFL, XCL1, FOXP3, IL2RB, SEMA3B, RPF1, PTEN, ZNF250, CCNC, CSF1R, KIF2B, MAPK8, MAPK8IP1, STK4, DOLK, HMGA2, VCP, RASGRP1, TSPAN14, TNFRSF1A, PRPS1, SETDB2, EPN1, FGA, IGF2BP1, NRXN1, RB1CC1, FHL2, RAD23A, EIF4A3, KAT6B, NFKBIA, LRP5, CUL2, GZMB, UBXN11, TIE1, ATP6V0D1, ZNF418, ALK, RMP64, TTK, SHARPIN, HTRA2, USP45, MYO1D, TRB, FBXO31, CNBP, COXFA4, STEAP3, HTR7, CASP3, DDIT3, ATP11B, FBXO11, PTPN6, MAZ, RPL36A, BLM, WRN, RASGRF2, RAB40A, EPHB3, EPN2, OR8B8, ITGB6, SPPL2B, FOXO3, HERC3, ZNF888, MAP3K10, DLG4, MITF, NET1, TCIRG1, SBK2, ANGPT1, CYSLTR1, RAB15, ATP6V1F, CNR1, PKD2, PA2G4, TBP, EPHA2, FGFR1, SARS2, INS, FCGR2B, DUSP19, PFDN5, PLD2, POLG2, TOP1, PIK3CD, LCP2, CCL3L1

Column: DataSheet_1.xlsx-Supplementary_file_1-Unnamed_209
Caption: R-packages limma (28) and clusterProfiler (29) respectively. The gene set libraries for GSEA ( **Supplementary File 1**)  Gene set library for GSEA  Click here for additional data file
Genes (117): TBC1D25, NTRK2, MDM2, KIF20A, HTRA2, TERF2IP, MYCBPAP, HOOK2, DLX4, FOXH1, RAB20, ERLEC1, RAB13, SEMA3C, VCP, MAFF, EIF4EBP2, NLRC4, POLR2G, RASGRP3, BMP7, ATRX, CRK, MYT1, PPP1R12A, PRLH, LAMA3, DTL, TMBIM1, RAB10, OR2W1, OR10K2, ZP3, TNIP2, ESS2, KIF2A, FUS, SFRP1, FBXO32, ALOX12B, SMAD7, HDAC1, ALK, ATP2A3, EPHB2, SENP3, DBH, ZBTB21, GNB5, PLD1, MALT1, FOXP2, FGF8, HERC2, ISY1, PELP1, TNFAIP6, SHC1, RPL18A, ZKSCAN5, KLHL15, APC2, TRIM59, EIF2AK3, IL15RA, TBC1D28, YY1, MAGI3, RORB, NOVA1, PTEN, PRKG2, ATP1B3, TNFSF13B, EIF2AK2, ITGAM, AMHR2, ACAN, DSG1, NIBAN2, HYI, MAT2A, GLRX2, CALCOCO1, CUL1, XCL1, CPEB3, MAP3K10, CXXC5, COPS2, CYCS, EIF3G, GOLGA8B, CD247, MAP3K11, FBXL2, NEK2, KLHL20, ZNF622, PLA2G2A, CHTOP, EEF1D, CHUK, NELFA, MST1R, NPTN, LRRK2, EPHA1, ATP6V1H, ADRA1B, NDUFA3, MAPK3, PIK3CD, RPS6KB1, NRG1, BUB1B, DLG2

Column: DataSheet_1.xlsx-Supplementary_file_1-Unnamed_210
Caption: R-packages limma (28) and clusterProfiler (29) respectively. The gene set libraries for GSEA ( **Supplementary File 1**)  Gene set library for GSEA  Click here for additional data file
Genes (118): IFT46, PIBF1, PTPN22, RAB40B, ACTB, IP6K3, FURIN, ZNF830, TAF6, ITGAL, S1PR2, DNMT1, RAB14, FGB, CLCA4, HMGB2, PARK7, CISH, DLG3, DTNBP1, BAIAP2L1, BIRC5, UBE2U, BMP10, TBC1D26, UBR4, IGSF10, RORC, OR2B2, GAPDH, CHUK, BMP5, POLR2H, CBFB, CSF1R, DNM2, DDOST, RASGRP2, ATP1B2, SOS2, SAP30, DDX23, ASH2L, PECAM1, TNNI3, UBA52, SEMA3F, DRG1, SPPL2A, CXCL10, ALOX15, NOA1, BLM, ARHGEF26, RAD23A, RNF24, DMTF1, LMTK2, ZFP36, ZFP82, CIB1, ABL1, VPS41, THBS1, FGF9, FOLR1, NDUFA2, AMPH, KRIT1, TREM2, CPNE9, DNAJC6, NCBP2, STK4, RNF181, PBXIP1, RPS6KA5, LANCL2, OPA1, FGF10, LAT, KMT2A, HMGB1, CR2, MRNIP, CLN5, NR4A2, CCL5, GOLGA8A, FBXO27, ELAVL2, EMG1, RIN3, ICA1L, GHR, PEF1, H2BC12, FRK, OSGIN2, DAPK3, CAV2, BARX1, HTR2C, FANCA, RBX1, HJV, NODAL, TNFRSF1B, BTRC, ATP2A2, GLO1, TBX5, EPHB4, MDN1, PYHIN1, MTOR, OR8B4, TGFBR1

Column: DataSheet_1.xlsx-Supplementary_file_1-Unnamed_211
Caption: R-packages limma (28) and clusterProfiler (29) respectively. The gene set libraries for GSEA ( **Supplementary File 1**)  Gene set library for GSEA  Click here for additional data file
Genes (114): SENP1, MARK4, HSPA8, SRR, NLRC4, DRAXIN, HTR1A, CHUK, RPL37A, HINFP, FBXL19, MYLK4, STUB1, IRAK2, ITGAV, FOXP1, ZNF317, ADCYAP1, ARRDC1, CYP26A1, NOP58, TNIP3, E2F1, YBX1, EIF3D, NTRK1, OSGIN1, SMARCA2, NOTCH3, RRP7A, KANK2, HTR2A, RALGDS, CUL3, ATP2A1, TRIM24, FBLN1, IGFBP7, RORA, STX1B, EIF2AK2, TNKS, ADRA1A, TRIM32, TBX4, TPR, SMARCE1, GZMA, GAPDH, FGF3, BCAR1, TUFM, CCL5, TBC1D5, CEBPB, IL5RA, LCK, IFT56, DDX1, COL6A5, NPTN, BARX2, KIF2C, CXCL2, HTRA2, ADORA3, KMT2A, FBXO24, LRP8, HTR2B, FANCC, RAB21, FCGR3B, AHR, FBXO22, LAMA2, ILK, RAB19, CPT1A, TRDN, SNU13, ALB, NTRK3, WEE1, FBXO30, ATP1B1, HTRA3, OR8B3, PHB1, MAPK1, MT3, RHEB, IGF2BP3, RAB1A, NSD1, BRIP1, SDCBP, ZNF417, FBXW2, NDUFA1, ITGA5, SCG5, TGFBR2, COPS3, PIK3CD, RPS6KA4, ZKSCAN1, PRELP, CACNB1, CDC5L, MED20, ID1, PPM1F, ACTB

Column: DataSheet_1.xlsx-Supplementary_file_1-Unnamed_212
Caption: R-packages limma (28) and clusterProfiler (29) respectively. The gene set libraries for GSEA ( **Supplementary File 1**)  Gene set library for GSEA  Click here for additional data file
Genes (112): SPN, BCAR1, ZIC2, APIP, EIF3B, NCBP1, EIF2AK3, COL6A1, POLR2I, PSEN1, KRR1, MUSK, NTRK1, BMP6, AIP, ATP13A1, GNB4, SEMA3F, DRD2, IRAK1, FBXO10, NRGN, OR5H2, ARID1A, RAB1B, STK24, TBX3, CLCN4, TREM1, TIAL1, ALAD, EPN2, CDK1, RAB13, TRA2B, PSMD11, SENP2, SMARCA4, RPS8, NOP53, CSF2RA, HMGB1, GLRX2, PTPN11, GRIA2, LRRK2, STK3, ID2, CCDC39, IPO5, ITLN1, APOA1, ADRA2A, CEP126, STX1A, HHEX, HDAC2, HDAC1, TGFBR1, CHUK, EPO, BMP2, RNF185, BOK, S1PR1, LTBR, UBC, EPHA4, CAMK2G, CPT1B, BCL11A, KCTD2, SLC9B1, RAB40C, PDS5B, CEBPA, PPWD1, RPS6KA6, WEE2, ZNF883, U2AF2, PKHD1, HTR2B, ZNF658, NSMCE4A, PA2G4, KLHL11, NTRK2, RAB17, EPHA6, RPS6KA5, ITGB5, ERP29, MAGEL2, TAF2, FLT4, CNBP, LHX1, FOXO4, FBXO31, TRAPPC3L, MEN1, SKI, RGS11, ADRM1, RPL36A, RORB, FOXP3, EEF1G, RAD9A, FBXO25, TNF

Column: DataSheet_1.xlsx-Supplementary_file_1-Unnamed_213
Caption: R-packages limma (28) and clusterProfiler (29) respectively. The gene set libraries for GSEA ( **Supplementary File 1**)  Gene set library for GSEA  Click here for additional data file
Genes (119): IL2RA, FUZ, H2BC11, POLR2J, CEBPA, EPHA5, EREG, OPRL1, UBE2K, CTCFL, ZNF608, BRINP1, MT3, CPTP, LAMA5, RAB1B, HIC1, ECT2, OR8B2, SOS1, RAD9B, ABCC4, GRIA3, NRG4, CHRM1, OR5B21, FOXL2, FANCG, TREM2, CDC5L, FGG, LBP, KRAS, ADORA2A, PSEN2, FOXO1, CLCN2, NOTCH4, CUL1, REP15, PLAU, TADA3, SEMA3G, STK4, EDNRB, POLK, NR4A1, RAB26, ZNF678, PDCD10, COPA, OGT, NPEPPS, MAEA, TBC1D28, DNMT3A, LOC102724594, HAND1, TRIM25, FRMD5, IGSF1, PSAP, NRG1, UBR4, DNM3, TYRO3, HSPB1, ETF1, RORC, ARID1B, RPL35A, WT1, RPS9, COA1, RPS6KB2, KISS1R, ITGB2, KCTD5, ATXN7L3, TSHB, ARRDC4, APLN, INPP5B, UBB, STK25, HSPD1, RAB14, SLC9B2, ZNF622, MTOR, USP2, PLA2G12A, NFKBIA, TP53, MCM8, GZMH, FCGR2B, TAF4B, U2AF1, CSF2RB, BAIAP2L2, PBLD, HAX1, NLRC4, GPR75, ATP13A2, KLHL21, NUP37, TSSK1B, SLITRK1, WNT16, PIK3CG, PDS5A, PTPRZ1, DGCR8, SRC, ZNF776, TMEM87A, TNKS2

Column: DataSheet_1.xlsx-Supplementary_file_1-Unnamed_214
Caption: R-packages limma (28) and clusterProfiler (29) respectively. The gene set libraries for GSEA ( **Supplementary File 1**)  Gene set library for GSEA  Click here for additional data file
Genes (117): EPN3, YY1, VCP, EPHA8, RAB17, MDN1, BMP15, TRIM27, SLC2A4RG, RPS6KB1, DRD4, BMP5, EME1, RAB35, MTRF1L, COL6A6, FBXO21, DNMT3B, IL2RB, TNFRSF1A, KMT5A, SQSTM1, MTOR, COL6A3, KNG1, MYLK3, MCL1, TRIM26, OR5AU1, WT1, ZIC1, SESN1, UBXN2B, PPP1R13B, HAND2, INS, ACTR3, PTPN14, DHX33, EPHA3, ITGB4, CRBN, COMMD1, PLA2G12B, IL18RAP, LTN1, DHPS, EGR1, WHAMM, SUMO1, NUP107, CPLX1, NRTN, EIF4A3, GGCX, CXCL1, ZNRF3, CCAR1, FCGR3B, USP20, SON, CSF3, STK24, RPS6, MAPK9, FBXO22, H2BC14, KLHL42, GSK3B, DCTN3, DAB2, IGSF21, SCNN1G, PTBP1, LHX9, MAPK3, KDR, TRIM44, SFRP2, OPRM1, FASLG, POLR2K, TFCP2, NOTCH1, FOXL2, APP, OR5H1, KAT5, GLIS1, FGF2, NPBWR1, RAB18, IGF1R, MMRN2, TCF4, LCK, COPS5, RNF169, PSEN2, SLITRK3, CSTF2T, CEP290, RPL23A, FNIP2, AHI1, PECAM1, ZNF436, CLCN1, TIE1, GRIA1, S1PR4, TNIP2, RAB24, TNFRSF10D, SLITRK1, TRPA1, MET

Column: DataSheet_1.xlsx-Supplementary_file_1-Unnamed_215
Caption: R-packages limma (28) and clusterProfiler (29) respectively. The gene set libraries for GSEA ( **Supplementary File 1**)  Gene set library for GSEA  Click here for additional data file
Genes (112): RPS7, TPCN1, SFRP2, EIF4B, BMP4, LMTK2, MBP, MKKS, FNIP1, CSNK1D, NCKAP1, BRINP3, DMTF1, TNFRSF10C, ZNF880, RABEP1, EGR2, GRIA1, ITGB1, FGFR4, OR10K1, NPBWR2, MST1R, TNFSF11, BLM, NTRK3, SUB1, MDM2, TRADD, CEP19, NTRK1, ITGAX, ANKRD33, CXCL3, BCL2, RAB1A, NOP58, ZFP28, UBC, CDK7, SART1, COPS4, CDK4, SOST, ERC1, ACVR1B, HTRA1, MERTK, NIPBL, SLITRK2, NXT1, C1D, TRIM28, UHRF2, NPEPPS, DAB2, EPHA7, CEP164, LAMA4, IGSF8, FURIN, MALT1, CDC34, SCGB3A2, TNFRSF8, MAPK8, CNOT8, RORA, CRK, MAX, ADORA1, TNN, PRKG2, SCNN1D, EIF2A, ATP8A1, ALAD, SNRK, TNIP3, VIPAS39, PSMD11, FGF4, LRRC8D, MUSK, CRLF3, MEPE, TGM2, TCEAL7, FOXM1, CSF1, METTL14, STK4, NTRK2, STK26, RNF168, FCGR3A, DCTN2, KIF2A, RPS6KA3, BAHD1, CPT1C, APH1B, TMEM87B, TCF3, OR1D5, IL2RA, HAX1, PSMD10, UCHL3, RNF187, MAEA, TRIM33

Column: DataSheet_1.xlsx-Supplementary_file_1-Unnamed_216
Caption: R-packages limma (28) and clusterProfiler (29) respectively. The gene set libraries for GSEA ( **Supplementary File 1**)  Gene set library for GSEA  Click here for additional data file
Genes (110): UBC, CCNB1, NKX6-1, SP3, TARS1, CUL4A, NTRK2, RPL13A, PDCD6, ACTR2, PSMD13, PLRG1, KCTD10, DACH1, SP1, PLAT, SMARCD3, PTPRZ1, SFRP1, GAREM1, DAB2, ZMYND8, TOPORS, APH1A, TKFC, CCN1, IP6K3, TP53, PPM1F, PLEKHG5, ACTN4, ACTA2, MAPK3, SLITRK5, TMBIM6, PSAP, POLR2L, FRZB, GLIS3, HDAC1, TRIM27, CALHM4, SHOC2, TNFRSF21, CDK1, BIRC5, FBXO21, ANAPC5, H2BC13, TRAF3, RAB25, CAMK2A, EID2B, DLG5, DRD5, DHX58, RGS12, MAPKAPK5, COL6A2, OR2T29, RPS6KA2, NTRK1, BSND, SLA, BRINP2, RPL10A, SCIMP, ARHGDIG, PDCD4, KDR, CHUK, CROT, ERCC2, CSNK1G2, TNFRSF1A, BEND3, NOTCH2, STX16, S1PR3, BEND5, CR1, PLAA, CEBPD, ZNF639, SCYL2, MARK3, SIX3, UBB, KRR1, CXCL6, AJUBA, PDS5B, TFDP3, ITGB8, RBM5, A2M, EIF2AK3, PIK3C3, ITPR2, RAB1B, RPS6KB2, COPS6, UBXN2A, COPB2, USP36, UBA52, FOXF2, ITGB3, RORA, SCNN1B
